Paper: PMC10537618
Gene lists read by software from the paper's tables and supplementary files (Rummagene). Names were converted to human gene symbols, whatever the organism studied; row order is not kept.

Column: pharmaceuticals-16-01224.nxml--P450_Isoform
Caption: (0.1–100 μM) solutions were prepared by diluting the compounds with Vivid CYP Reaction Buffer (**Table 1**)  Experimental conditions for the fluorescence-based assay with recombinant CYP enzymesExcitationCYP1A2CYP2B6CYP2C9CYP2C19CYP2D6CYP3A4
Genes (6): CYP1A2, CYP2B6, CYP2C19, CYP2C9, CYP2D6, CYP3A4
